Paper: PMC8863443
Gene lists read by software from the paper's tables and supplementary files (Rummagene). Names were converted to human gene symbols, whatever the organism studied; row order is not kept.

Column: CMMM2022-7843990.nxml--Corresponding_gene
Caption: 10 epistasis ranked by the MIC in case samples for each pair of SNPs (**Table 7**)  Detailed information of the top 10 epistasis ranked by the MIC in case samples for each pair of SNPs and genes where SNPs were located. The column “Ref” references the literature that showed the regulatory relationship between two genesCTLA4FOSTLR4CCL4CD80IL6CXCL12AP1ITGB2
Genes (8): IL18 IL15 CXCL1 CD80 TLR4 TNFRSF11A CD28 CCL2

Column: CMMM2022-7843990.nxml--Corresponding_gene_2
Genes (9): CXCL12 FOS CCL4 JUN IL6 CD80 ITGB2 TLR4 CTLA4
